Paper: PMC7493348
Source: Rummagene, which extracts columns of genes from supplementary tables. Genes are given as human symbols even where the study used another organism, and not in the table's order.

Column: 12872_2020_Article_1701.nxml--Symbol
Caption: (Fig. 3a). Utilizing the cytoHubba plugin Cytoscape, a total of 10 genes (ITGAL, TLN1, POLR**2**)  Summary of the function of 10 hub genesITGALTLN1POLR2ACD69GZMAVASPHNRNPUL1SF1SRRM2ITGAV
Genes (10): CD69 GZMA HNRNPUL1 ITGAL ITGAV POLR2A SF1 SRRM2 TLN1 VASP
